Paper: PMC4466652
Gene lists read by software from the paper's tables and supplementary files (Rummagene). Names were converted to human gene symbols, whatever the organism studied; row order is not kept.

Column: oncotarget-06-6825-s002.xlsx-Table_S1-Unnamed_7
Caption: of cancers as a core set of 163 cancer-specific AS events (Figure 1B and **Supplementary Table S1**)
Genes (117): RAB34, POLE2, ADGRF5, WDR4, HMGA1, LMNB1, SNX24, PARD3, ARHGEF15, AFDN, EXOC7, ABHD14B, SELP, PKMYT1, FN1, RUMY4, DENND4C, NCOR2, LRRFIP2, ZNF141, PPARG, INSR, ALG6, ABLIM3, CLIC5, SLC3A2, ICAM3, THRB, LMO7, LTBP3, UBE2C, NHSL1, OIP5, MYH11, ANXA2, ATAD2, RPAIN, PRC1, IL20RB, ADRA1A, ADD3, PPCS, ATP1A2, MAMDC4, CHTF8, ECHDC2, TLCD5, B4GALT3, SPP1, ITGA6, MBNL1, IGFALS, EHBP1, CFAP410, SEC61A2, EPB41L2, GOLGA4, YIF1B, MOK, GSTM2, RAD54B, MPHOSPH9, RAD51AP1, COL5A1, RECQL4, COL6A3, ARMC6, NCAM1, BPTF, WARS1, ATP13A3, GOLM2, PWWP3A, EXOC1, SNRPA1, KRT8, MYOM1, CDCA5, ESPL1, SNX21, CFAP20DC, ACAD11, ENTR1, ZFAND1, PCYT2, SALL4, CDKN2A, PTGFR, TMEM126B, CAB39L, ABCC6, KLHDC10, FXR1, TMEM63B, ORC6, TUBA1A, GPR155, GOLGA2, KIFC1, PPRC1, SLC22A5, RPS24, ADHFE1, CD44, SLC25A16, BIRC5, MYLK, PLCH2, F8, NUMB, MOCS1, FAM114A1, CLSTN1, ACHE, RELN, ACSL4, WBP1

Column: oncotarget-06-6825-s002.xlsx-Table_S1-Unnamed_8
Caption: of cancers as a core set of 163 cancer-specific AS events (Figure 1B and **Supplementary Table S1**)
Genes (123): GOLGA4, ABLIM3, FXR1, GPR155, IGFALS, RAD51AP1, ACAD11, BPTF, ABCC6, SLC3A2, SEC61A2, ARHGEF15, PPCS, CD44, COL5A1, POLE2, SNX24, ENTR1, INSR, CFAP410, EPB41L2, CAB39L, CLSTN1, F8, CHTF8, ADRA1A, ABHD14B, PPARG, LTBP3, RELN, ZNF550, ACSL4, SALL4, UBE2C, ARMC6, RPS24, ORC6, BIRC5, FAM114A1, MYOM1, ADGRF5, CLIC5, NCAM1, RAB34, ESPL1, SLC25A16, GOLM2, WDR4, ACHE, EXOC7, PCYT2, KRT8, RAD54B, TMEM63B, SMTN, CDCA5, EXOC1, ADD3, ZNF141, ATAD2, NHSL1, THRB, PRC1, SLC22A5, ANXA2, LMNB1, KIFC1, OIP5, GOLGA2, MBNL1, ECHDC2, ATP1A2, CLDND1, EHBP1, TRIM59, SPP1, ZFAND1, RECQL4, WBP1, PLCH2, SELP, KLHDC10, NCOR2, LMO7, INO80B, RPAIN, MOCS1, MOK, RUMY4, GSTM2, PPRC1, COL6A3, CFAP20DC, MYH11, PTGFR, POLR2J3, MAMDC4, WARS1, ICAM3, SNRPA1, LRRFIP2, ATP13A3, ADHFE1, FN1, TMEM126B, TLCD5, CDKN2A, NUMB, ALG6, IL20RB, YIF1B, HMGA1, MPHOSPH9, SPAG5, PARD3, B4GALT3, PKMYT1, AFDN, ITGA6, MYLK, DENND4C, TUBA1A, SNX21
